Paper: PMC10854165
Source: Rummagene, which extracts columns of genes from supplementary tables. Genes are given as human symbols even where the study used another organism, and not in the table's order.

Column: 12891_2024_Article_7236.nxml-Table_1-Node
Genes (10): ACTR2, CAMK2A, ETS1, FBXW7, FGFR2, MSN, PTEN, RASA1, SCN1A, THBS1
